Paper: PMC8471141
Gene lists read by software from the paper's tables and supplementary files (Rummagene). Names were converted to human gene symbols, whatever the organism studied; row order is not kept.

Column: biomedicines-09-01251.nxml--Gene_Symbol
Caption: **Table 2**  Gene expression over-expressed (>2 folds) in SH-SY5Y exposed to Sin1 (24 h) relative to untreated cellsAC006042.2BX005019.1ERICH3IQCNLINC02575LOXMTUS1MYO15BNEDD9NEGR1NYAP2PDK1PLCL1RN7SL1SERTM2SLIT2TSPEAR-AS1TSPEAR-AS2ZBTB20
Genes (6): ACTB, GPX1, MIF, NFE2L2, SOD1, SOD2

Column: biomedicines-09-01251.nxml--Symbol
Genes (13): ERICH3, IQCN, LOX, MTUS1, MYO15B, NEDD9, NEGR1, NYAP2, PDK1, PLCL1, SERTM2, SLIT2, ZBTB20
